Paper: PMC10799059 (part 2 of 4)
Source: Rummagene, which extracts columns of genes from supplementary tables. Genes are given as human symbols even where the study used another organism, and not in the table's order.

Column: 41598_2024_51681_MOESM3_ESM.xlsx-Supplementary_Table_2-Unnamed_30
Genes (6): CRY2, ENDOV, N4BP2, NFIA, TERF2, TOM1L2

Column: 41598_2024_51681_MOESM3_ESM.xlsx-Supplementary_Table_2-Unnamed_31
Genes (60): BLM, BRCA1, BRIP1, CCNH, CDC45, CDC6, CENPF, CHAF1A, CHEK1, CHEK2, CTBP2, DCLRE1A, DEK, EME1, EXO1, FANCA, FANCD2, FANCG, GINS2, GMNN, GTF2H2, GTF2H3, HUS1, LAMTOR5, MAD2L1, MCM3, MCM4, MCM6, MCM7, MSH2, MSH6, NEIL3, OGG1, ORC4, ORC6, PCNA, POLE4, POLQ, PPIA, PTTG1, PTTG2, RAD17, RAD18, RAD51, RAD51AP1, RAD54L, RFC2, RFC4, RFC5, RPA3, RRM2, SMC2, SMC4, SUMO1, TDP1, TERF1, TFAM, TOP2A, XRCC2, XRCC5

Column: 41598_2024_51681_MOESM3_ESM.xlsx-Supplementary_Table_2-Unnamed_32
Genes (70): AKT1, AKT2, AKT3, ARAF, ARNT, ARNT2, BRAF, CDC42, CREBBP, CRK, CRKL, CUL2, EGLN1, EGLN2, EGLN3, ELOB, ELOC, EP300, EPAS1, ETS1, FH, FLCN, GAB1, GRB2, HGF, HIF1A, HRAS, JUN, KRAS, MAP2K1, MAP2K2, MAPK1, MAPK3, MET, NRAS, PAK1, PAK2, PAK3, PAK4, PAK5, PAK6, PDGFB, PGF, PIK3CA, PIK3CB, PIK3CD, PIK3CG, PIK3R1, PIK3R2, PIK3R3, PIK3R5, PTPN11, RAC1, RAF1, RAP1A, RAP1B, RAPGEF1, RBX1, SLC2A1, SOS1, SOS2, TGFA, TGFB1, TGFB2, TGFB3, VEGFA, VEGFB, VEGFC, VEGFD, VHL

Column: 41598_2024_51681_MOESM3_ESM.xlsx-Supplementary_Table_2-Unnamed_33
Genes (9): BCL2L10, FAM120A, GSK3A, HFE, MED27, PACSIN3, RPL10, SUCLG2, TMEM63A

Column: 41598_2024_51681_MOESM3_ESM.xlsx-Supplementary_Table_2-Unnamed_34
Genes (133): ADIRF, AOPEP, AQP3, ARL14, ATF3, BIK, CABYR, CCN5, CD70, CDA, CDCP1, CDKN1A, CDO1, CLDN7, CLIC3, CLU, CNN1, COL3A1, COLEC11, CSPG5, CST6, CXADR, CYP24A1, CYP3A5, DAZL, DBNDD2, DNAJB9, DNALI1, F2RL1, FAAH, FADS3, FAM169A, FAM50B, FBXO2, FGD6, FKBP1B, FUCA1, GCHFR, GDF15, H2AB3, H2AC18, H2BC4, H2BC5, H3C4, HCLS1, HNF4G, HSD17B1, HSD17B6, HSPA2, HTATIP2, HYAL1, ICAM2, IFI27, IFI30, IL18, IL1R2, IL1RAP, IL24, IRF7, ISG20, ISYNA1, IZUMO4, JPT1, KCNV2, KRT17, KRT19, KRT23, KRT7, KRT86, LAMB3, LAMC2, LGMN, LXN, MAGEA4, MAGEA9, MAGEB1, MAGEB2, MAP1LC3B, MAP7, MUC1, MUC13, MYO5C, NDUFA2, NEFL, NEFM, NINJ2, NMB, NR1I2, NXT2, PAGE1, PARD6A, PDE2A, PECAM1, PLAAT3, PLIN2, PPL, RHOF, RNASET2, RND2, RPP25, S100A2, S100A3, S100P, SAP25, SAT1, SERPINF1, SERPINI1, SFN, SLC25A31, SLC27A2, SLC6A8, SMPD3, SST, SSX1, SSX2, SSX3, SSX4, STAG3, TAC1, TACSTD2, TES, TFDP3, TGM2, TM7SF2, TOB1, TPD52L1, TRIM58, TSGA10, TSPAN1, TSPYL5, TTC39A, VAMP8, XAGE1B

Column: 41598_2024_51681_MOESM3_ESM.xlsx-Supplementary_Table_2-Unnamed_35
Genes (7): BCL2L2, EBF1, HIPK3, INSIG1, KIF21B, KMT2A, RABGAP1L

Column: 41598_2024_51681_MOESM3_ESM.xlsx-Supplementary_Table_2-Unnamed_36
Genes (21): ANP32E, C1orf210, C21orf91, CALB2, CDH3, CHODL, CHRM3, DSC2, ELAC1, FERMT1, HORMAD1, ITGB8, LARGE2, ODF2L, PAQR3, PLEKHG4, PTEN, SIKE1, SPSB1, TFCP2L1, UGT8

Column: 41598_2024_51681_MOESM3_ESM.xlsx-Supplementary_Table_2-Unnamed_37
Genes (7): COL18A1, DLX4, EFEMP1, FHL1, ID4, SOCS2, TFPI2

Column: 41598_2024_51681_MOESM3_ESM.xlsx-Supplementary_Table_2-Unnamed_38
Genes (17): ADAMTS1, ADAMTS6, AGR2, AKR1C3, CD44, CDH11, ENPP2, HMGA2, HSPB8, ITGB4, KRT19, NRG1, NRP1, S100A4, SERPINE2, SNAI2, SPHK1

Column: 41598_2024_51681_MOESM3_ESM.xlsx-Supplementary_Table_2-Unnamed_39
Genes (45): ABCC4, ADAMTS13, API5, CEBPG, CELSR2, CLK4, COL9A3, CSF3, CSNK2A1, CYP19A1, DHRS2, DVL3, EIF2AK1, EIF4G2, ERCC6, ERGIC1, FCHO1, GRB14, GSTM3, GTF2H1, HYAL1, LGR6, MAP2K5, MAPT, NAE1, NLRP1, NR1H3, PCDHA12, PCDHA5, PCDHAC2, PCDHGA12, PDCD2, PHLDA2, PPARD, PTK2, SEMA3B, SLITRK4, SOD1, SPP1, SVIL, TNFSF10, TSPAN5, TTBK1, UBP1, WDR77

Column: 41598_2024_51681_MOESM3_ESM.xlsx-Supplementary_Table_2-Unnamed_40
Genes (74): ADRA1A, ANKS1A, ANKS1B, BCL2A1, BID, BMF, BMP1, BNIP3, BTK, C6, CAMK1, CCBE1, CCN1, CEACAM1, COL4A6, COL6A2, COL7A1, CSNK1E, CTSV, DAP3, DDR1, ELN, F2R, FASTK, FAT1, FZD1, GAS2, GRK3, HAPLN3, HIPK2, IL12RB1, IL3RA, ITGB5, L1CAM, LGALS1, LGALS3BP, LGI3, LRRC66, LTBR, LZTR1, MAP4K4, MCM7, MET, MFAP5, MGP, NAIP, NLGN4X, NME6, NRCAM, P3H3, PDCD6IP, PIM1, PLAGL1, PLXNA2, PLXNB3, PPP2R1A, PTK7, PTPRF, PTPRM, RPS6KL1, RTN4, SH2D4A, SHC1, SLC1A4, SMAD3, SMO, SRPK2, STAB2, STK32C, TMEM45A, TNFRSF1A, TSPAN33, TSPAN9, WNK1

Column: 41598_2024_51681_MOESM3_ESM.xlsx-Supplementary_Table_2-Unnamed_41
Genes (16): ACIN1, BOP1, COIL, CSTF1, DHX16, EXOSC8, FBL, GEMIN5, GRSF1, HNRNPA2B1, PA2G4, PABPC1, PPIG, RAE1, RNGTT, SLBP

Column: 41598_2024_51681_MOESM3_ESM.xlsx-Supplementary_Table_2-Unnamed_42
Genes (41): AKR1B10, ALDH18A1, CCDC97, CHFR, CKMT1B, CREB3L1, CTSC, DHRS13, DKK1, FHOD3, FOXQ1, GNG4, GPRC5B, GYG1, HIC2, HSPBAP1, HUNK, INTS8, LAMB1, MAP4, MYEF2, NAV3, NEIL3, NPNT, NRP1, PAM, PFKFB4, POU2AF1, PTPN14, RBM10, RCC2, SEMA3C, SERPINE2, SLC22A15, SLC2A1, SMG5, TEAD2, UBAP2, UBAP2L, VCAN, VGLL4

Column: 41598_2024_51681_MOESM3_ESM.xlsx-Supplementary_Table_2-Unnamed_43
Genes (529): ACTN4, ADAM33, ADAMTS5, ADSL, AEBP1, AGRN, AGTRAP, AKR1B10, ALDH18A1, ALDOA, ALPK3, AMMECR1, ANKRD10, ANKRD46, ANKRD52, ANXA2, AP1S2, ARFGAP1, ARFGEF3, ARG2, ARHGAP4, ARHGEF1, ARHGEF2, ASAP1, ASNS, ASPH, ASRGL1, ATAD2, ATIC, ATP13A2, ATXN2L, B3GALNT1, B3GAT3, B3GNT5, BAMBI, BARD1, BCAS4, BCAT1, BCL11A, BCORL1, BICDL1, BIRC5, BMAL2, BOLA2, BOP1, BRD9, BUB1B, C18orf54, CA12, CABYR, CAPG, CAPN10, CARD8, CBX2, CBX5, CBX6, CCDC93, CCDC97, CCL28, CCNE1, CCNQ, CD109, CDC7, CDCA7, CDCA7L, CDK13, CDKN1C, CECR2, CENPM, CEP15, CEP164, CHD2, CHD7, CHFR, CHML, CHTF18, CIB2, CKAP4, CKMT1B, CLN6, CLTB, COL11A2, COL1A1, COL1A2, COLEC12, CPSF1, CREB3L1, CSNK1E, CSTPP1, CTHRC1, CTNND2, CTSC, DBN1, DDHD1, DDIT4, DDOST, DDX25, DEAF1, DEF6, DENND1A, DENR, DGCR2, DGKH, DGKZ, DHRS13, DKK1, DLG5, DLGAP4, DMKN, DNAAF9, DNAJA4, DNAJC10, DNAJC6, DNM1L, DPP3, DRC8, DTNA, DTNBP1, DTYMK, DUSP22, DUSP9, E2F1, ECT2, EEF1A2, EHD2, EMC1, ENAH, ENO2, ESS2, EZH2, FABP5, FAM110A, FAM171B, FAM199X, FAM50A, FARP1, FBLIM1, FBLN1, FBXO41, FERMT1, FHOD3, FIGN, FLCN, FLNA, FNDC3B, FOXM1, FOXO6, FOXQ1, FUS, FXYD3, G6PD, GABBR1, GAGE1, GAS2L3, GBP2, GCNT3, GDI1, GFUS, GLDN, GLS, GNAS, GNG4, GNPDA1, GORAB, GPR107, GPRC5B, GPX8, GRAMD1A, GRK6, GTPBP1, GTSE1, GXYLT2, GYG1, HDAC1, HES4, HIC2, HIF1AN, HJURP, HKDC1, HLA-DQA1, HMGA1, HMGB3, HOXA5, HOXD8, HPS1, HPS3, HRAS, HSPBAP1, HUNK, HYOU1, IFRD1, IGF2BP2, IGF2BP3, IGSF3, IKZF4, INTS8, IPPK, IRAK1, ITGA2, ITGAV, ITPR3, JMY, JRK, KCNH2, KCNQ1, KCTD2, KIAA0513, KIF18B, KIF2A, KIFC2, KLHL29, KRT23, LAMA5, LAMB1, LASP1, LIMK2, LLGL1, LRP11, LRPPRC, LUZP1, MACROD2, MAGEA1, MAGED4B, MAP1B, MAP2, MAP3K4, MAP4, MAP4K4, MAP7D2, MAPK13, MAPK3, MARS1, MBNL1, MCAM, MCOLN3, MEAF6, MECOM, MEP1A, MICALL1, MKNK1, MMD, MMP11, MMP12, MORC2, MPHOSPH9, MROH1, MRS2, MRTO4, MSANTD3, MSI2, MTCL1, MTHFD1L, MTHFD2, MTMR2, MXD1, MYBL2, MYEF2, MYLIP, N4BP2L2, NACA, NAV3, NDOR1, NEIL3, NEMP1, NETO2, NFIA, NFKBIB, NHSL3, NIBAN2, NICOL1, NOL3, NPAS2, NPNT, NQO1, NRCAM, NRP1, NSD2, NSMAF, NUB1, NUDT14, NUF2, NUMBL, NUP43, NUPR1, OLA1, ORAI2, OTUD3, PACSIN2, PAFAH1B3, PAM, PAQR5, PCLAF, PCNX3, PCSK5, PDCD2, PDE4C, PDGFA, PDIA4, PDK1, PDZK1IP1, PES1, PFKFB4, PGF, PHF19, PHF21A, PHPT1, PIDD1, PIGT, PKIB, PKM, PKP4, PLAG1, PLAGL1, PLBD2, PLCB1, PLD1, PLEKHG2, PLP2, PLXNA1, PLXNC1, PNKP, POMK, POPDC3, POU2AF1, PPIL2, PPM1F, PPP1R9A, PRPF31, PRR11, PRRC2A, PRRC2B, PRXL2B, PSMC3IP, PTGES, PTGFRN, PTGR1, PTK2, PTMA, PTP4A3, PTPA, PTPN14, PTPRM, PURB, PUSL1, PWWP2B, PYCR3, RABL6, RACK1, RAD54B, RAD54L, RAPGEF1, RASA4, RAVER1, RBIS, RBM10, RCAN3, RCC2, REXO4, RHOBTB1, RHOQ, RNF115, RNF145, ROBO1, RRAGD, RRAS, RRP12, RRP7A, RUVBL2, SAC3D1, SAP25, SBNO1, SCAMP5, SCFD1, SCN8A, SCRIB, SELENOM, SEMA3C, SEMA3F, SEPTIN9, SERINC2, SERPINB1, SERPINE2, SERPINH1, SESTD1, SF3A2, SGSH, SH2B1, SHC1, SHKBP1, SLC16A7, SLC22A15, SLC25A19, SLC25A24, SLC25A29, SLC25A36, SLC29A4, SLC2A1, SLC2A6, SLC36A1, SLC39A10, SLC39A4, SLC44A3, SLC45A4, SLC52A2, SLC60A2, SLC6A8, SLC75A1, SLC7A11, SLF2, SLFN13, SMARCE1, SMG5, SMOX, SMPD2, SNAP25, SNAPC4, SNRNP48, SNRPA, SOAT1, SOCS7, SOHLH2, SORT1, SOX4, SOX9, SPAG4, SPINK1, SPINT1, SPON2, SPRING1, SPTBN1, SSBP2, SSBP4, ST14, STK39, STOX2, STRBP, SULT1C2, SURF2, SUSD4, SYNCRIP, SZRD1, TACC3, TAF3, TAX1BP3, TBC1D13, TCF3, TCIRG1, TDG, TEAD2, TECPR1, TFAP2C, TFPT, TGFB2, THEM4, TKT, TMCC1, TMCO4, TMED9, TMEM165, TMEM200B, TMEM201, TMEM237, TMEM65, TMSB10, TNIP2, TNPO1, TOB2, TOR1AIP2, TOX3, TPD52L2, TPM2, TRABD, TRAF5, TRAPPC4, TRIP10, TRIP13, TRPC1, TRPS1, TSHZ2, TSSC4, TTLL4, TTLL7, TUBB2A, TUFT1, TWIST1, UBAP2, UBAP2L, UBE2O, UBE2Q2, UCHL1, UCP2, UPF3B, URB2, USP42, USP48, VANGL1, VCAN, VGLL4, VPS13C, VSIG10, VSIG10L, WDFY2, WDR5, WDR54, WFIKKN1, YARS1, ZC3H3, ZC3HAV1, ZCCHC17, ZDHHC24, ZFP41, ZIC2, ZMYM3, ZMYND19, ZNF234, ZNF239, ZNF292, ZNF302, ZNF432, ZNF532, ZNF618, ZNF704, ZNF736, ZNF765, ZNF777, ZNF783, ZNF789, ZNF827, ZP3

Column: 41598_2024_51681_MOESM3_ESM.xlsx-Supplementary_Table_2-Unnamed_44
Genes (431): ABCA6, ABTB3, ACKR3, ACTR10, ADH6, AGBL3, AGPAT3, AK8, AKAP10, ALDH18A1, ALDH3A2, ALKBH1, AMBRA1, AMELY, ANGPT1, ANKRD9, ANO4, AP1M2, APBB1, APOH, APPBP2, ARFIP1, ARHGAP19, ARHGAP33, ARHGEF11, ARID3B, ARIH1, ARMH3, ARMH4, ASAP1, ASXL3, ATM, ATP13A4, ATP13A5, ATP2A2, ATP5PO, AVP, AVPI1, B3GALT2, BCAS4, BCO2, BDNF, BLOC1S1, BMP7, BPIFB1, BTBD3, BTRC, C10orf120, C20orf96, CABCOCO1, CAPN6, CARD8, CASP1, CBFA2T2, CBX5, CCDC42, CCDC91, CCDC92, CD2BP2, CD6, CD69, CDC50B, CDH11, CDH18, CEP295, CEP76, CEP83, CFAP61, CGB7, CHCHD5, CHD9, CHMP1B, CHRNA2, CHST6, CHSY1, CHTF8, CILP2, CLCNKB, CLDN17, CLPTM1L, CNOT12, CNTN1, COCH, COL23A1, COP1, COX7B, COXFA4L3, CREB3L4, CRISP2, CRNKL1, CRTAC1, CRTC2, CRYBB3, CSF2RB, CST7, CXCR5, CYRIA, CYTH3, DAZ1, DAZ2, DAZ3, DAZ4, DBNL, DCN, DDHD1, DDX39A, DEFB129, DGKE, DHODH, DHX35, DIO2, DIPK1A, DIXDC1, DNAH5, DNMBP, DOCK7, DPP10, DPYSL3, DUSP8, E2F8, EDN2, EID1, ERCC4, ERRFI1, F8A1, FADS1, FAM156A, FAM47C, FARSB, FBN3, FBXL14, FBXO7, FCHSD2, FERMT2, FGFR1OP2, FGFR2, FGL1, FIGNL2, FLCN, FOXB1, FRG2, FRMD5, FRMPD2, GADD45G, GAGE1, GAS2, GAS2L3, GDPD2, GFER, GLB1L3, GLG1, GLRA3, GMCL2, GOLGA6A, GPR21, GPR65, GTF2H3, H2BC18, H3-7, HEATR9, HLA-DQA2, HORMAD2, HOXC5, HOXC6, HSPB2, HVCN1, IGFL4, IGLL1, IKBKG, IL17D, IL24, IRAK4, ISCU, JMJD6, KBTBD4, KCNJ1, KCNJ12, KCNMA1, KCTD10, KIF12, KIF14, KLF5, KLF8, KLRD1, KRT27, KRTAP11-1, KRTAP15-1, KRTAP5-9, L1CAM, LCE3C, LEMD1, LIG3, LIN54, LIN7C, LMO3, LPAR2, LRRC23, LRRK1, LYZL6, MAGEA10, MAMLD1, MAP1LC3C, MAP3K15, MAPK8IP1, MC5R, MCRIP1, MEGF10, METTL5, MINDY4, MKKS, MMD, MPP1, MRPL52, MSRA, MTF2, MTHFD2L, MYO9B, NAALAD2, NCBP3, NDUFAB1, NDUFS3, NFKB2, NHSL2, NKX2-1, NOLC1, NOXO1, NOXRED1, NPAT, NPIPB3, NPY4R, NSA2, NUP210, ODAD3, OGFOD1, OR13G1, OR1A1, OR1A2, OR1S1, OR4C6, OR4D9, OR4N4, OR4N5, OR52I1, OR56A4, OR5AU1, OR5L1, OR8B4, OR8K3, ORC6, OSBP, OTUD5, PAK1, PAK2, PAK5, PAMR1, PARD6B, PAWR, PCGF3, PCP4, PDE4DIP, PDE6H, PDGFRA, PDS5B, PEMT, PEX3, PGAP6, PGM2L1, PHETA2, PICK1, PIEZO1, PIGU, PKD1, PLAAT4, PLAC9, PLCB3, PLXDC1, PLXNA4, PMCH, POM121, PPIP5K1, PPP2R2D, PRR4, PRTN3, PSEN1, PSMG2, PTAFR, PTGDR2, PTHLH, PTPN20, PWP2, RAB40AL, RAB9A, RAD51AP1, RARG, RASGRP3, RBAK, RBFA, RBM11, RBM12B, RFLNA, RFX7, RHBDD1, RHOD, RHOF, RHOXF2, RIMBP2, RNASE2, RNASE3, ROPN1, RP9, RPL27A, RPS11, RRP7A, RUMY2, RUMY4, RUNX1, SART3, SBNO2, SCN9A, SENP8, SEPTIN7, SERPINA3, SERPINC1, SGMS1, SGPL1, SGSM1, SH3D19, SHCBP1, SIPA1L1, SKAP1, SLC1A3, SLC26A3, SLC26A9, SLC36A1, SLC38A10, SLC39A1, SLC44A1, SLC4A10, SLC6A2, SLC8A3, SMDT1, SMG1, SMIM30, SNAPC1, SNRNP40, SNX14, SOCS4, SORBS2, SOX15, SPACA9, SPAG11B, SPDYE8, SPEF1, SPTLC2, SPX, SQLE, SRGN, SRP14, STAMBPL1, STC1, STON2, STX1B, SULF2, SULT2B1, SUSD4, SYCE1, SYNE3, SYTL5, TAAR8, TAS2R46, TBC1D9, TBXA2R, TCEAL4, TCTN3, THBS4, THSD4, TIGD4, TLE5, TLNRD1, TMEM132D, TNFAIP8, TOB1, TP53AIP1, TPT1, TRIM39, TRPC4, TSC22D1, TSEN34, TTLL6, TUBGCP4, UBE3B, UBL7, UGT1A8, UPB1, VCAM1, VCX, VN1R4, VPS11, VPS35, VPS4B, VPS50, VWA5A, WDHD1, WDR6, WDR86, WNT9B, YAF2, ZBED8, ZBTB7C, ZCCHC14, ZCCHC17, ZFHX2, ZFP2, ZFP82, ZFP90, ZFYVE27, ZNF182, ZNF239, ZNF433, ZNF534, ZNF536, ZNF541, ZNF561, ZNF576, ZNF641, ZNF664, ZNF785, ZNF84, ZNFX1, ZSCAN29, ZSCAN5A

Column: 41598_2024_51681_MOESM3_ESM.xlsx-Supplementary_Table_2-Unnamed_45
Genes (20): AP1M2, ARIH1, CHCHD5, ERRFI1, GTF2H3, IGFBP3, MKKS, MRPL52, OGFOD1, PAK2, PAWR, PDS5B, PIEZO1, PLCB3, PSEN1, RAB9A, SPTLC2, SRP14, TBC1D9, TSEN34

Column: 41598_2024_51681_MOESM3_ESM.xlsx-Supplementary_Table_2-Unnamed_46
Genes (29): AGPAT3, ARHGAP33, BCO2, CBFA2T2, CD6, CRYBB3, FGFR2, GDPD2, GLG1, GLRA3, HOXC6, HSPB2, IGLL1, L1CAM, MSRA, NKX2-1, ODAD3, OTUD5, PDE4DIP, PDGFRA, PICK1, POM121, PTHLH, RUNX1, SEPTIN7, SH3D19, SLC36A1, UPB1, VPS11

Column: 41598_2024_51681_MOESM3_ESM.xlsx-Supplementary_Table_2-Unnamed_47
Genes (24): AP1S1, BDH1, CCKAR, CHAF1B, DLG3, DUT, ENSA, ETV2, GRK6, HLA-DOB, HLF, IFT74, ISG20, KRT13, MAPK13, MYCN, NOL12, NTRK2, RIBC2, RPL35A, SMAD6, TGM3, TTC9, VSNL1

Column: 41598_2024_51681_MOESM3_ESM.xlsx-Supplementary_Table_2-Unnamed_48
Genes (73): ADCY8, ARHGAP33, ARHGEF7, ATP6V1C1, BASP1, BBC3, BCO1, BCORL1, CA6, CACNB4, CDH6, CEACAM21, CEP164, CIDEC, CNNM2, CNPY4, COL2A1, CORO2B, DENND2A, DRC11, DRG2, EDA, EPPIN, ERBB4, FAT1, FGF1, GABRB3, GATA2, GPATCH2L, HGH1, HOXC8, IFNA4, INSL5, KCNJ5, KLF12, KSR1, LIM2, MYO1B, MYO7A, N4BP2L1, NFIA, NLRP1, NNAT, NPHP4, NR4A1, NXPH3, ONECUT1, OPRK1, PCDHB6, PDE6A, PIK3R5, PKD1, PLCB4, PMP2, PRKN, PSG2, PSG6, PTCH2, PVR, RAI1, RAPGEF1, RPH3AL, SBNO2, SEZ6L, SHANK2, SLC22A2, SOX10, STARD13, TDRD1, THSD1, TLL2, TMEM143, ZMYND8

Column: 41598_2024_51681_MOESM3_ESM.xlsx-Supplementary_Table_2-Unnamed_49
Genes (83): ACKR1, ACTA2, ADRB2, AGTR1, ANOS1, AOX1, ARHGAP22, BEX4, BGN, BIN1, BIRC3, C3, CADM3, CCNG2, CD82, CD83, CDH11, COL1A2, COL6A3, CREB3L1, CREG1, CXADR, CXCL1, CXCL2, CXCL8, DOCK10, EFNA1, EPAS1, EPB41L4B, EPHB2, ERMP1, FBLN5, FBN1, FERMT2, FZD3, GALNT10, GREM1, ICAM1, IFIH1, IGFBP3, IGFBP7, IL17RC, KCNJ6, KCNMA1, KDELR3, LMCD1, LTBP1, LTBP2, MAGEH1, MAP1B, MFAP2, MICAL2, MIOS, MLPH, MMP19, MYL9, MYO1B, NDRG1, NREP, NUPR1, PELI1, PODXL, POSTN, PPL, PRRX1, PRUNE2, SAA1, SCG5, SCNN1A, SEMA3C, SERPINE1, SLC46A3, SORL1, SOX9, SPOCK1, STC2, SYBU, TAGLN, TFRC, TNFAIP3, TPM1, TSPAN13, VCAN

Column: 41598_2024_51681_MOESM3_ESM.xlsx-Supplementary_Table_2-Unnamed_50
Genes (169): ADAMTS1, ADGRE2, ALG13, ANO1, ARHGAP25, ARL4C, ATP12A, ATP13A3, B3GALNT1, B3GNT2, BCLAF1, BRCA2, BRIP1, C1orf116, CALM1, CANX, CASP8, CBFB, CCNE2, CDC27, CDC6, CEACAM6, CEMIP2, CHRNA5, CRCT1, CSF2, CSF3, CWH43, CXCL1, CXCL2, CXCL3, CXCL8, CYB5R2, DCBLD2, DDX18, DDX3X, DDX52, DEPP1, DHX9, DKK1, DNAJA1, DSC2, DUSP6, EDN1, EHF, EIF4G1, EIF5, EML4, ENC1, EPN3, ETS1, EXOSC2, FBXO9, FEN1, FERRY3, FOSL1, FST, G3BP1, G3BP2, GLIPR1, GPRC5A, H4C3, HBEGF, HCCS, HMGCS1, HNRNPM, HNRNPU, HS3ST2, HSPA8, HSPH1, IFIT5, IGFBP3, IL1B, IL1R2, IL36G, IL6ST, IL7R, ILF3, IMP3, IVL, JAG1, KIF5B, KLF10, KLK10, KLK11, KLK7, KRT13, KRT15, KRT34, KRT8, LARP4, LCMT2, LCN2, LGALS8, MAP4, MAX, MCM10, MCM4, MEST, METAP2, MFAP5, MMP10, MPHOSPH8, MTARC1, MYO5C, NAP1L1, NAV3, NCBP1, NUP50, NUP98, OSMR, P2RY2, PAFAH1B1, PHTF2, PI3, PNO1, POGLUT1, POP1, PPP2R1B, PRRC2C, PTGS2, PTHLH, RBM12, RFWD3, RIOX1, RNFT1, RRS1, S100A7, SCEL, SCYL2, SEPTIN11, SERPINB1, SERPINB13, SERPINB2, SERPINB8, SETMAR, SFPQ, SKP2, SLC16A1, SLC43A3, SMARCC1, SOX9, SP100, SPAG1, SPRR2A, SRSF2, SRSF3, ST6GALNAC5, STARD13, SUB1, SYNCRIP, TGFA, TIPIN, TMPO, TMPRSS11E, TMX1, TOE1, TOR1AIP1, TP63, TSEN2, UGCG, UMPS, UTP14A, UTP14C, UTP20, VGLL1, WTAP, ZMPSTE24, ZNF365

Column: 41598_2024_51681_MOESM3_ESM.xlsx-Supplementary_Table_2-Unnamed_51
Genes (135): ABCG1, ABHD4, AKR1B10, AKR1C1, AKR1C3, ALDH6A1, ALOX15B, ANG, APOE, ASNS, ATF3, BBLN, BCL6, BHLHE41, BLNK, BTG2, BTN3A3, C1QL1, CADM4, CALML4, CCNA1, CD44, CD55, CD70, CDKN1B, CELSR2, CEP152, CHAC1, COQ8A, CPT1B, CRELD1, CRIP2, CSRP2, CTH, CTTN, CYP1B1, CYP4F11, CYP4F3, DBP, DIDO1, DLGAP4, DNAJB9, EFEMP2, EFS, EGFR, EML2, EPHB3, EPHX1, FAM117A, FBN2, FBXO2, FTL, GABARAPL1, GCLC, GDF15, GFPT1, GID4, GOLGA2, GPC1, GPX3, H1-10, HCFC1R1, HERC1, HSPA13, IGFBP2, IL15, IL1RAP, INPP5D, KCNMA1, KDELR3, KHNYN, KLF9, KLHL24, LAPTM5, LEPR, LGALS7, LHX6, LRP5, LTB, MAGED1, MAGED2, MDM2, METTL25B, MMP28, MST1, N4BP2L2, NINJ1, NR1D1, NR1D2, NUPR1, OBSL1, P3H1, PAMR1, PAN2, PCK2, PDE4DIP, PER1, PER2, PGM3, PHGDH, PIDD1, PNRC1, PPFIBP1, PRKAG2, PRKCA, PRSS16, PRSS8, PTGS1, RNASE4, RRAS, SEC24D, SEMA3F, SENP6, SLC39A7, STC2, TCEA2, TGFB1, THEMIS2, THSD4, TMEM187, TMEM214, TMT1A, TSC22D3, TXNIP, WIPI1, YIPF2, ZBTB16, ZMAT3, ZMYM2, ZNF184, ZNF226, ZNF451, ZNF516, ZNF750, ZP3

Column: 41598_2024_51681_MOESM3_ESM.xlsx-Supplementary_Table_2-Unnamed_52
Genes (470): ABCA12, ABCG2, ABLIM1, ADAM8, ADGRA3, ADGRE2, ADGRG1, ADGRL2, ADIRF, ADRB2, ADTRP, AGRN, AJAP1, AKAP1, AKR1C1, ALDH1A3, ALOX15B, ALS2CL, AMPD3, ANK3, ANO1, ANXA3, ANXA8, AP1M2, APOC1, AQP3, ARAP2, AREG, ARG2, ARHGAP25, ARHGAP8, ARHGDIB, ARHGEF3, ARHGEF4, ARHGEF5, ARL4C, ARTN, ATP12A, ATP2B4, B3GNT3, B4GALT4, BACE2, BDKRB2, BHLHE41, BIK, BIRC3, BMP2, C1orf116, C3, CA12, CA2, CA9, CADM1, CAMK2B, CAMK2N1, CASP1, CBLC, CCL20, CCN6, CCNA1, CCND2, CCNG2, CD1D, CD24, CD44, CD55, CD82, CD83, CD9, CDC50B, CDCP1, CDH1, CDH3, CDK5R1, CDS1, CEACAM1, CEACAM6, CELSR1, CELSR2, CKMT1B, CLCA2, CLDN1, CLDN4, CLDN7, CLIP4, CNTN1, CNTNAP2, COBLL1, COL17A1, CORO1A, CORO2A, CRCT1, CREG1, CRYBG1, CSF2, CSF3, CST6, CSTA, CTSC, CTSH, CTSV, CWH43, CXADR, CXCL1, CXCL2, CXCL3, CXCL8, CYB561, CYB5R1, CYB5R2, CYP1A1, CYP27B1, CYP4F11, DAPP1, DDR1, DDX60, DEPP1, DHRS1, DIPK1A, DMD, DSC2, DSC3, DSCAM, DSG2, DSG3, DSP, DST, DUOX1, DUSP10, DUSP6, EDN1, EFNA1, EHF, ELMO3, EPAS1, EPB41L4B, EPCAM, EPHA1, EPN3, EPS8L1, EPS8L2, ERBB3, EREG, ERMP1, ERVMER34-1, ESRP1, ESRP2, EXPH5, F11R, F3, FAM169A, FAT2, FERMT1, FEZ1, FGD6, FGFBP1, FGFR2, FGFR3, FHOD3, FLNB, FLRT3, FOS, FRMD4B, FST, FXYD3, FZD3, FZD5, G0S2, GALNT14, GALNT3, GALNT6, GCH1, GCLC, GJB3, GJB5, GM2A, GNA15, GNAL, GPM6B, GPR87, GPRC5A, GRB14, GRHL2, HBEGF, HDAC9, HERC6, HES1, HLA-DOB, HOMER1, HOOK1, HOOK2, HOXA1, HPSE, HS3ST1, HS3ST2, ICAM1, IER3, IFI30, IFIH1, IGSF3, IL13RA2, IL15RA, IL18, IL1A, IL1B, IL1R2, IL1RAP, IL1RN, IL36G, IL4R, INAVA, INHBA, INPP4B, IRF6, IRX4, ISG20, ITGA2, ITGA6, ITGB4, ITGB6, ITM2A, IVL, JAG2, JUP, KANK1, KAZN, KCNG1, KCNJ15, KCNK1, KCNN4, KIAA0040, KIZ, KLF5, KLK10, KLK11, KLK5, KLK7, KLK8, KRT13, KRT14, KRT15, KRT16, KRT17, KRT18, KRT5, KRT6A, KRT6B, KRT8, KRT81, L1CAM, LAD1, LAMA3, LAMB3, LAMC2, LCN2, LGALS7, LGR4, LIMA1, LIMK2, LPAR2, LPAR3, LPCAT4, LRP12, LRRC1, LSR, LTB, LY75, LYN, LYPD3, MALL, MAOA, MAP3K9, MAP7, MAPK13, MARK1, MAST4, MBP, MCOLN3, MCTP2, MEAK7, MECOM, MFAP5, MGST2, MIA, MISP, MMP1, MMP10, MMP9, MOB3B, MPZL2, MREG, MST1R, MTARC1, MTSS1, MTUS1, MYO18A, MYO1B, MYO1D, MYO1E, MYO5C, NAV3, NBEAL2, NCF2, NDRG1, NFE2L3, NMU, NRCAM, NRG1, NSG1, NUP62CL, OAS3, OVOL2, P2RX5, P2RY2, P3H2, PAK6, PARP12, PCDH7, PDPN, PELI1, PERP, PI3, PIP4K2C, PITPNC1, PKP3, PLA2G4A, PLAU, PLK2, PLXNB1, POPDC3, PPL, PRKCH, PRKCZ, PRRG4, PRSS8, PSTPIP2, PTAFR, PTGES, PTGS2, PTHLH, PTPN3, PTPRE, PTPRF, PTPRZ1, QPCT, RAB17, RAB25, RAB38, RAPGEF5, RASSF9, RBM47, RHBDF2, RHOD, RIGI, RIMS2, RIMS3, RIPK4, RLN2, RNF128, ROBO1, RPS6KA1, S100A14, S100A2, S100A7, S100A8, S100A9, S100P, SAA1, SCEL, SCNN1A, SDC1, SDC4, SEL1L3, SEMA3A, SEMA3B, SEMA3C, SEMA3F, SERINC5, SERPINA1, SERPINA3, SERPINB1, SERPINB13, SERPINB2, SERPINB3, SERPINB7, SFN, SFRP1, SH2D3A, SIRPA, SLC12A8, SLC1A3, SLC20A2, SLC27A3, SLC2A3, SLC2A9, SLC31A2, SLC35G2, SLC39A8, SLC3A2, SLC5A1, SLC6A15, SLC6A8, SLC7A5, SLC7A8, SLPI, SMPDL3B, SNCA, SNX10, SORL1, SOX15, SOX9, SPAG1, SPCS3, SPINT1, SPINT2, SPRR1A, SPRR1B, SPRR2A, ST14, ST6GAL1, ST6GALNAC2, ST6GALNAC5, STAC, STAP2, STEAP1, SUSD6, SYBU, SYK, TACSTD2, TAGLN3, TBC1D4, TCF7L1, TFCP2L1, TFPI2, TFRC, TGFA, THBD, TIMP3, TINAGL1, TLR2, TMEM132A, TMEM265, TMEM40, TMEM51, TMPRSS11E, TMPRSS4, TNFAIP3, TNFRSF21, TNFRSF25, TNFRSF6B, TNFSF10, TP63, TPD52L1, TREM2, TRIM29, TRIM34, TSPAN1, TSPAN13, UPP1, VDR, VGLL1, VSNL1, WWC1, XDH, ZBED2, ZC3H12A, ZDHHC13, ZHX2, ZNF165, ZNF185

Column: 41598_2024_51681_MOESM3_ESM.xlsx-Supplementary_Table_2-Unnamed_53
Genes (255): AAMDC, ABCA8, ABLIM3, ACKR1, ACKR3, ACTA2, ADAM12, AGTR1, ALDH6A1, ANOS1, ANPEP, ANXA6, AOX1, AP1S2, ARHGAP22, ARHGEF40, ARID5B, ARL3, ARMCX2, ASMTL, ATP6V0E2, BBOF1, BEX4, BGN, BICC1, BIN1, BLMH, BPGM, C14orf132, CADM3, CCDC92, CCN2, CCNE2, CDH11, CDH18, CDH2, CDK5RAP2, CDKN2C, CHN1, CHST2, CILK1, CITED2, CLEC3B, COL1A1, COL1A2, COL3A1, COL5A1, COL5A2, COL6A1, COL6A2, COL6A3, COL8A1, CREB3L1, CRIP2, CYBRD1, CYFIP2, CYP1B1, CYTIP, DAB2, DCN, DDAH1, DDR2, DGKI, DLC1, DNAJB4, DOCK10, DOCK4, DPYSL3, DUSP1, EML1, ENO2, ENOX1, ENPP1, ENPP2, EPHB2, EPS8, FAM50A, FAT4, FBLN1, FBLN5, FBN1, FERMT2, FGFR1, FKBP5, FLOT1, FLVCR2, FN1, FOXN3, FTL, FZD2, GADD45B, GALNT10, GK, GLRB, GLRX, GNG11, GRB10, GREM1, GSTA4, GULP1, GYPC, HAS2, HMOX1, HOXA5, IGFBP3, IGFBP4, IGFBP7, IL17RC, ITGA10, ITGA7, ITGBL1, JAM3, KANK2, KAT2B, KCNJ6, KCNMA1, KDELR3, KLF4, KLF9, LEPR, LIN7A, LMCD1, LOX, LPAR1, LRIG1, LTBP1, LTBP2, MACROH2A1, MAGED1, MAGED2, MAGEH1, MAP1B, MARCHF3, MARCKS, MFAP2, MICAL2, MIOS, MITF, MLLT3, MLPH, MME, MMP19, MMP2, MOXD1, MYBL1, MYL9, NAP1L3, NAV2, NEBL, NECTIN3, NID1, NID2, NLRP1, NNMT, NPTX2, NR2F1, NREP, NRP1, NUPR1, OLFML3, PCDH9, PCOLCE, PCOLCE2, PDGFRL, PID1, PIP4K2A, PLAAT3, PLOD2, PLPP3, PMP22, PNMA2, PODXL, POSTN, PPARG, PPM1H, PPP1R3C, PRAF2, PRKCA, PRMT2, PRR16, PRR3, PRRX1, PRUNE2, PTGER2, PTGER4, PTGFR, PTX3, PXDC1, RCAN2, RECK, REPIN1, REPS2, RGL1, RGS17, RGS4, RHOBTB1, RHOBTB3, RIMS1, RNASE4, RNFT2, ROR1, RPS6KA2, SATB2, SCG5, SDC2, SDC3, SEMA5A, SEPTIN11, SEPTIN6, SERPINE1, SERPINF1, SHROOM2, SIX2, SLC22A4, SLC46A3, SLC7A2, SLITRK5, SNED1, SPARC, SPOCK1, SRGN, SRR, STARD13, STC2, SV2A, SYNE1, SYNM, SYT11, TAF9B, TAGLN, TBL1X, TCEA2, TFPI, TGFBR3, THY1, TNFAIP6, TOX, TPM1, TRAK2, TRAM2, TRPA1, TSC22D3, TWIST1, UGDH, UQCRB, VCAN, WIPF1, WIPI1, WNT5A, WNT5B, ZBTB16, ZCCHC24, ZEB1, ZFHX4, ZNF22

Column: 41598_2024_51681_MOESM3_ESM.xlsx-Supplementary_Table_2-Unnamed_54
Genes (59): ADGRE2, ANO1, ARHGAP25, ARL4C, ATP12A, C1orf116, CEACAM6, CRCT1, CSF2, CSF3, CWH43, CXCL1, CXCL2, CXCL3, CXCL8, CYB5R2, DEPP1, DSC2, DUSP6, EDN1, EHF, EPN3, FST, GPRC5A, HBEGF, HS3ST2, IL1B, IL1R2, IL36G, IVL, KLK10, KLK11, KLK7, KRT13, KRT15, KRT8, LCN2, MFAP5, MMP10, MTARC1, MYO5C, NAV3, P2RY2, PI3, PTGS2, PTHLH, S100A7, SCEL, SERPINB1, SERPINB13, SERPINB2, SOX9, SPAG1, SPRR2D, ST6GALNAC5, TGFA, TMPRSS11E, TP63, VGLL1

Column: 41598_2024_51681_MOESM3_ESM.xlsx-Supplementary_Table_2-Unnamed_55
Genes (18): ALDH6A1, CRIP2, CYP1B1, FTL, KCNMA1, KDELR3, KLF9, LEPR, MAGED1, MAGED2, PRKCA, RNASE4, S100A8, STC2, TCEA2, TSC22D3, WIPI1, ZBTB16

Column: 41598_2024_51681_MOESM3_ESM.xlsx-Supplementary_Table_2-Unnamed_56
Genes (14): ARPC1B, CAPG, CD44, CTSL, DNMT1, EGFR, ENPP2, EZR, HDAC3, KLHL41, LGALS3, MMP1, SPARC, STAT6

Column: 41598_2024_51681_MOESM3_ESM.xlsx-Supplementary_Table_2-Unnamed_57
Genes (162): ACTA2, ADGRG6, ADGRL2, AGRN, AHNAK2, ALDH2, ANPEP, ANXA3, ANXA6, APBB2, ARHGAP22, ARHGDIB, ARL4C, ARL6IP5, ATP1B1, AXL, BASP1, BGN, BMP6, BTG2, CAP2, CAPG, CCL2, CCRL2, CD44, CD59, CDC42EP3, CDH2, CDKN1A, CEP170B, CHST1, CLDN7, CLU, COL1A2, COL6A1, COL8A1, CTSC, CXCL1, CXCL8, CXCR4, CYFIP2, DKK1, ECE1, EFEMP1, EIF2B2, EMP3, ENO2, EPS8, EXT1, FAM107A, FAP, FBXL2, FHL2, FLT1, GADD45A, GBP2, GLCE, GSDME, HMOX1, ICAM1, ICAM2, IER3, IFI27, IGF2BP3, IL32, IL4R, IL6, ISG15, ITGA5, ITGAV, ITGB5, ITM2A, JUN, KLHL21, KRT7, LAMA5, LAMC2, LAMP2, LDHB, LOXL2, LPXN, LTBP2, LY75, LYL1, MAPKAPK3, MBOAT7, MECOM, MLLT11, MMP1, MMP14, MT1A, MT1B, MT1E, MT1F, MT1H, MT1X, MT3, MVP, NISCH, NMT2, NNMT, NPTX1, NR2F2, NRCAM, NUAK1, PCDH1, PDLIM4, PFKM, PFN2, PGF, PKIA, PLA2G4A, PLAU, PLOD1, PLOD2, PLTP, PRKACB, PRNP, PROCR, RAC2, RCN1, RGS10, RGS4, RHOB, RNASE1, RRAS, SELE, SELP, SERPINE1, SGSH, SLC1A1, SLC38A6, SLC3A2, SLC6A8, SLC7A7, SMAD3, SMURF2, SORD, SRGN, SRPX, SRPX2, STAT6, TACSTD2, TAGLN, TANK, TCN2, TFEC, TGFBI, TGM2, TNFRSF21, TP53I3, TPM1, TPM2, TRAM2, TRIM22, TXNRD2, UAP1, UCHL1, UPP1, VCAN, VEGFC, ZBTB18

Column: 41598_2024_51681_MOESM3_ESM.xlsx-Supplementary_Table_2-Unnamed_58
Genes (131): ACSL3, ADD3, ALDH1A1, ANGPT2, ANKS1A, APOD, ARID5B, ARRB2, AURKB, BTBD3, BUB1, BUB1B, CALCRL, CCNA2, CCNB1, CCNB2, CCNE2, CD200, CDK1, CDKN1C, CDKN3, CEACAM1, CENPF, CEP68, CETP, CH25H, CKS1B, CLEC4M, CREM, CRMP1, CSRP2, CTDSPL, CXCL12, CYP1A1, DCLK1, DHCR24, DMTN, DSP, DUSP5, DYRK3, EMP2, FABP4, FLT4, FOXM1, GAB1, GCH1, GINS1, GMFG, GPRC5B, GRAP, H4C3, HACD2, HLA-DPB1, HMGB2, HOXD10, IGFBP2, IL7, IQGAP2, ISG20, ITGA1, ITGA9, JCAD, KALRN, KIF11, KIF2C, LAMP3, LBR, LDB2, LIPA, LMNB1, LMO2, LYN, MAF, MAOA, MCM6, MEF2C, MGP, MRC1, MYBL2, NDC80, NDRG1, NOS2, NPTX2, NR2F1, OLFML2A, PAQR3, PCLAF, PCSK6, PDE8A, PDLIM1, PDLIM3, PDPN, PEG10, PLK1, PLPP1, PNP, PPARG, PPP1R2, PRKCZ, PROX1, PTTG1, PYGL, RAB31, RAMP2, RAMP3, RAPGEF5, RBP1, RBPMS, REEP1, RELN, RGS16, RMND5A, SELENOP, SLC26A4, SLC39A14, SMAGP, SMC4, SOCS2, SPAG5, SPRY1, TBX1, TBXA2R, TFF3, TIMP3, TK1, TOP2A, TTK, TUBA4A, UBE2C, UNC5B, USP13

Column: 41598_2024_51681_MOESM3_ESM.xlsx-Supplementary_Table_2-Unnamed_59
Genes (56): ADGRG6, ANXA6, ARHGAP22, ARHGDIB, ARL6IP5, AXL, BMP6, CAP2, CCL2, CD59, CDH2, EMP3, FAM107A, FAP, GBP2, GLCE, ICAM2, IGF2BP3, IL32, IL6, ITGA5, KRT7, LDHB, LPXN, LTBP2, LY75, LYL1, MAPKAPK3, MLLT11, MMP14, NNMT, NRCAM, NRP1, NUAK1, PDLIM4, PFKM, PLA2G4A, PLAU, PRKACB, PRNP, PROCR, RGS4, SELP, SERPINE1, SLC38A6, SMURF2, SRGN, SRPX, TANK, TCN2, TFEC, TNFRSF21, TRAM2, TRIM22, VCAN, ZBTB18
